Gene lists read by software from the paper's tables and supplementary files (Rummagene). Names were converted to human gene symbols, whatever the organism studied; row order is not kept.

Genes (25): PPARG, RELA, MAPK14, TP53, MAPK8, LTA4H, AKT1, STAT1, MAPK1, ICAM1, ACE2, IL10, NOS2, TNF, MAPK3, CCL2, EGFR, IL4, IL1B, PTGES, ALB, PTGS2, CASP3, IL2, IL6
Column: main.nxml--Target
Caption: frequencies of these ingredients and action mechanisms that appeared in these reports. The results (**Table 2**)  Frequency analysis of the medications recommended in the Diagnosis and Treatment Protocol for COVID-19 of ChinaACE23CL proCOX-2CASP3IL6MAPK1MAPK14MAPK8RELAEGFRIL2LTA4HNOS2TNF12-LOXCCL2COX-1IL10IL1BIL4PPARGsEHSTAT1TP53AKT1ALBICAM1MAPK3mPGES-1

Paper: PMC7239792
